Paper: PMC10287752
Source: Rummagene, which extracts columns of genes from supplementary tables. Genes are given as human symbols even where the study used another organism, and not in the table's order.

Column: 41467_2023_39352_MOESM11_ESM.xlsx-Fig_1h-Unnamed_1
Genes (5): CAMK2D, GAPDH, LDB3, RYR2, TTN
